Gene lists read by software from the paper's tables and supplementary files (Rummagene). Names were converted to human gene symbols, whatever the organism studied; row order is not kept.

Genes (7): CDKN1A, HDAC7, IRS1, PDE7B, PTPRN2, SEPTIN9, THADA
Column: pgen.1004160.s019.docx-0-Table_S14_DNA_sequences_for_pyrosequencing_forward_reverse_and_sequencing_primers
Caption: were designed using the PyroMark Assay design Software 2.0 (Qiagen). Sequences are included in **Table S14**  DNA sequences for pyrosequencing forward, reverse and sequencing primers.(DOCX)  Click here for additional data file

Genes (25): AGRN, ANO8, BANP, CDKN1A, CHI3L2, EHF, EPHA8, EPS8L1, EXOC3L2, IL1R2, ITGB4, KCNIP2, MAGIX, MICAL2, NBEAL2, PDGFB, PLA2G6, PRICKLE2, ROR1, SLC41A1, SLC52A3, SOWAHB, SPATA18, SPP1, TULP4
Column: pgen.1004160.s013.docx-0-Gene_symbol
Caption: BMI were associated with differential DNA methylation of 28 and 16 CpG sites, respectively (**Tables S8**)  CpG sites that exhibit differential DNA methylation (q<0.05 and difference in methylation ≥5%) in pancreatic islets from 34 non-diabetic versus 15 T2D human donors in parallel with an association between age and differential DNA methylation (P<0.05) in pancreatic islets from 87 non-diabetic donors.(DOCX)  Click here for additional data file

Genes (60): ACSF2, ALDH3B1, ANPEP, APOH, ARHGEF19, B3GALT5, C3orf18, C4BPB, CAVIN2, CCM2L, CDCA7L, CDCP2, CDK5R1, CHST4, CPA1, CTTNBP2, CXCL17, CYP4F12, CYSLTR1, DDO, DDX52, DRD2, FGG, GABRB3, GIT1, GPR152, GSTP1, GUCA2A, GUCA2B, INMT, ITIH4, LGALS2, LYL1, MED13L, MUC1, NFAM1, P2RY2, PAQR7, PCK1, PLSCR4, PWWP2B, REG1A, RHOD, RILP, SAMD11, SCNN1D, SDCBP2, SHISA4, SLC17A4, SLC39A12, SLC39A5, SLC51A, SNX33, SULT1A2, SYNC, TBC1D9B, TFF2, TRPV6, UNKL, VTN
Column: pgen.1004160.s010.docx-0-Gene_symbol
Caption: with P<0.05, which is more than expected by chance (Chi2 = 66.7 and P<0.0001; **Table S5**)  CpG sites that exhibit differential DNA methylation in pancreatic islets from T2D compared with non-diabetic islets in the study by Volkmar et al as well as in the present study with P<0.05. DNA methylation data from the 34 non-diabetic and 15 T2D human donors analyzed in the present study is presented in this table.(DOCX)  Click here for additional data file

Genes (14): ACMSD, AOPEP, ATP11A, BMP4, CCN1, CORO1C, GNG8, NHERF2, PCSK6, SKI, SLC17A2, STARD3, STK32B, TMEM8B
Column: pgen.1004160.s014.docx-0-Gene_symbol
Caption: associated with differential DNA methylation of 28 and 16 CpG sites, respectively (Tables S8, **S9**)  CpG sites that exhibit differential DNA methylation (q<0.05 and difference in methylation ≥5%) in pancreatic islets from 34 non-diabetic versus 15 T2D human donors in parallel with an association between BMI and differential DNA methylation (P<0.05) in pancreatic islets from 87 non-diabetic donors.(DOCX)  Click here for additional data file

Genes (60): ARSJ, ATP13A4, BAMBI, CCDC85C, CD9, CLEC3A, EHF, EPS8, EVA1C, EXOC3L2, FERMT1, GCNT2, GLP1R, GMDS, GNG7, GPR158, HHLA2, IL36R, INAVA, IRS1, ITGB5, KCNIP3, KCNK5, KRT7, LAD1, LBH, LCN2, MAN1C1, MCF2L2, MICU3, MST1R, MUC5B, NR2F2, PDE7B, PLPP4, PRKCH, PTTG1IP, PXDC1, SGK3, SH3RF1, SHROOM3, SIX2, SLC12A7, SLC17A6, SLC22A4, SLC29A3, SLC2A13, SLC44A4, SLCO4A1, SPATA18, SYTL3, TFF1, TGFBR3, TJP2, TM4SF1, TMEM229B, TNFAIP8, TRIM15, TRIM47, WDR72
Column: pgen.1004160.s009.xlsx-Sheet1-Unnamed_14
Caption: 853 differentially methylated genes were also differentially expressed in T2D compared with non-diabetic islets (**Table S4**)  CpG sites with differential DNA methylation (q<0.05 and difference in methylation ≥5%) concurrent with a difference in mRNA expression (P≤0.05) of the nearest gene in pancreatic islets from 34 non-diabetic versus 15 T2D human donors.(XLSX)  Click here for additional data file

Genes (71): ADAMTS12, AFF1, ANXA11, ATXN7L1, AXIN2, BCL9L, BTBD17, C11orf91, C1QTNF8, CELSR1, CHAT, CHD3, CPA5, CPNE2, DENND3, DMD, DTNA, DTX1, ENG, EPHA4, EPHA8, EPS8, FMO2, GFI1B, GGT1, GLS, HMGCS2, HNF1B, HOGA1, IL1R2, INPP4B, IQSEC1, ITGA3, KRT222, LIMD1, LRRC20, MPRIP, MYO10, MYO1B, NAT8, NFIA, OPA3, P2RX1, PBX1, PEBP4, PIGS, PLPPR1, POLR1A, PRDM16, PTTG1IP, RARG, RBFOX3, RETREG1, SHQ1, SKI, SLC41A1, SLC44A4, SOWAHC, SPECC1, SPINK13, SPP1, STARD3, SYNPO, SYTL3, TEAD2, TM4SF1, TMEM51, TNS1, TRIP6, TRPM1, VASH1
Column: pgen.1004160.s012.docx-0-Gene_Symbol
Caption: (Table S6). HbA1c levels were associated with differential DNA methylation of 142 CpG sites (**Table S7**)  CpG sites that exhibit differential DNA methylation (q<0.05 and difference in methylation ≥5%) in pancreatic islets from 34 non-diabetic versus 15 T2D human donors in parallel with an association between HbA1c levels and differential DNA methylation (P<0.05) in pancreatic islets from 87 non-diabetic donors.(DOCX)  Click here for additional data file

Genes (43): ALDH3B1, ARHGAP26, ATP13A4, CDKN1A, EDN1, EHF, EPS8, GLP1R, GMDS, GNG7, HDAC7, HHLA2, IL1R2, IL36R, IRS1, ITGA3, ITGB5, KIRREL3, KRT7, KRT80, LCN2, MAN1C1, MARCHF3, MST1R, NAT8, NCKAP5, NR2F2, PRKCH, PXDC1, SEPTIN9, SH3RF1, SIX2, SLC1A5, SPATS2L, SV2B, TFF1, TGFBR3, TJP2, TM4SF1, TMPRSS3, TNFAIP8, TRIM15, TRIM47
Column: pgen.1004160.s015.docx-0-Gene_symbol
Caption: associations between DNA methylation and gene expression for 55 CpG sites in/near 43 genes (**Table S10**)  Associations between DNA methylation and gene expression in pancreatic islets from 87 non-diabetic donors of CpG sites also showing differential DNA methylation (q<0.05 and difference in methylation ≥5%) concurrent with a difference in mRNA expression (P≤0.05) of the nearest gene in pancreatic islets from 34 non-diabetic versus 15 T2D human donors.(DOCX)  Click here for additional data file

Genes (90): ADGRA2, AFF1, ALKAL2, ANO8, APMAP, ARL4C, ATP11A, B3GNT7, BCOR, BHLHE40, BICC1, CACNA2D3, CCDC40, CDKN1A, CELSR1, CLMN, CMIP, CTNND2, DEPDC5, DMTF1, EIF4E, ELFN1, FAM135B, FAS, FEV, FMOD, FSTL4, GIPC1, HBEGF, HHAT, HHEX, HIC1, IL20RA, IL6ST, INAVA, INPP5A, IQSEC1, IRF8, IRS1, KCNJ5, KCNK5, KLF6, LPP, MAP3K5, MED15, MLXIP, NAV2, NCALD, NHERF2, NR2F2, P4HA2, PDGFB, PKDCC, PLEC, PLXNA1, PRDM16, PTPRN2, RAB11FIP1, RAB11FIP3, RBM43, RGS6, RHOB, RIMS2, RUNX1, SEMA5B, SFXN3, SGK1, SH3GL1, SIX2, SLC17A6, SLC1A5, SLC41A1, SLC7A5, SOWAHC, SPECC1, SPSB1, SVIL, TACC1, TBC1D16, TGFBR3, TPM4, TPPP, TSPAN18, TTC28, VEGFA, WIPF1, WNT16, ZC3H12A, ZNF516, ZNF703
Column: pgen.1004160.s007.docx-0-Table_S2_DMRs_with_differential_DNA_methylation_q_0_05_and_difference_in_methylation_5_in_pancreatic_islets_from_34_non-diabetic_versus_15_T2D_human_donors
Caption: sites with increased DNA methylation in known DMRs in T2D compared with non-diabetic islets (**Table S2**)  DMRs with differential DNA methylation (q<0.05 and difference in methylation ≥5%) in pancreatic islets from 34 non-diabetic versus 15 T2D human donors.(DOCX)  Click here for additional data file

Paper: PMC3945174
